Paper: PMC3782645
Gene lists read by software from the paper's tables and supplementary files (Rummagene). Names were converted to human gene symbols, whatever the organism studied; row order is not kept.

Column: fnagi-05-00053.nxml--Unnamed_0
Caption: Table **1**  Subcellular localizations and catalytic activities of mammalian sirtuinsSIRT1SIRT2SIRT3SIRT4SIRT5SIRT6SIRT7
Genes (7): SIRT6 SIRT7 SIRT2 SIRT4 SIRT5 SIRT3 SIRT1
